Source: Rummagene, which extracts columns of genes from supplementary tables. Genes are given as human symbols even where the study used another organism, and not in the table's order.

Genes (19): ACKR3, BCL6B, DIPK2B, DLL4, EFNB2, FLI1, FLT1, FOLH1, GNG2, ITGA1, KCNE3, MEF2C, MYCT1, NR5A2, NRARP, P2RY1, PECAM1, PGM2L1, RAPGEF5
Column: IJG2025-2210652.nxml-Table_1-Gene_symbol

Genes (19): ADAMTS5, ADGRL4, AFAP1L1, ANGPT2, ANGPTL2, CD93, CDH5, ERG, ESM1, GJA1, LAMA4, MCAM, PCDH17, RASGRP3, RHOJ, SIPA1L2, TCF4, THSD1, TIPE1
Column: IJG2025-2210652.nxml-Table_1-Gene_symbol_1

Paper: PMC12045686
